Gene lists read by software from the paper's tables and supplementary files (Rummagene). Names were converted to human gene symbols, whatever the organism studied; row order is not kept.

Genes (32): AKT2, ALK, APC, AR, ARAF, ARID1A, ATM, ATR, B2M, BAP1, BRAF, BRCA1, BRCA2, BTK, CCND1, CCND2, CCND3, CCNE1, CDH1, CDK4, CDK6, CDKN2A, CTNNB1, DDR2, DPYD, EGFR, ERRFI1, ESR1, EZH2, FBXW7, FGFR1, FGFR2
Column: 10434_2026_20447_MOESM1_ESM.docx-0-AKT1

Genes (33): FLT3, FOXL2, GATA3, GNA11, GNAQ, GNAS, HNF1A, HRAS, IDH1, IDH2, JAK1, JAK2, JAK3, KDR, KEAP1, KIT, KMT2A, KRAS, MAP2K1, MAP2K2, MAPK1, MET, MLH1, MPL, MSH2, MSH3, MSH6, MTOR, MYC, MYCN, NF1, NF2, NFE2L2
Column: 10434_2026_20447_MOESM1_ESM.docx-0-FGFR3

Genes (34): NPM1, NRAS, NTRK1, PALB2, PBRM1, PDCD1LG2, PDGFRA, PDGFRB, PIK3CA, PIK3R1, PMS2, PTCH1, PTEN, PTPN11, RAD51C, RAF1, RB1, RET, RHEB, RHOA, RIT1, RNF43, ROS1, SDHA, SMAD4, SMO, SPOP, STK11, TERT, TP53, TSC1, TSC2, UGT1A1, VHL
Column: 10434_2026_20447_MOESM1_ESM.docx-0-NOTCH1

Genes (47): AKT3, AR, ATM, BARD1, BRCA1, BTK, CCND3, CD274, CDK12, CDK6, CHEK2, CYP2C19, DAXX, E2F1, ESR1, FANCC, FANCL, FEN1, FGFR3, FOXA1, GEN1, GNAS, HOXB13, IDH2, KDM6A, MDM2, MPL, MSH6, MYC, NBN, NOTCH1, NTRK1, PALB2, PIK3CA, PLCG2, POLE, PRKD1, RAD50, RAD51C, RAF1, RHEB, RNF43, SMAD4, STAG2, TMPRSS2, TSC2, XPC
Column: 10434_2026_20447_MOESM1_ESM.docx-1-ABRAXAS1

Genes (48): ALK, ARAF, ATRX, BCL2, BRCA2, CCND1, CCNE1, CDK2, CDKN2A, CTNNB1, CYP2D6, DDR2, EGFR, ERBB3, EZH2, FANCF, FAT1, FGFR1, FGFR4, FOXL2, GNA11, GSTP1, HRAS, JAK2, KIT, KRAS, MAPK1, MET, MRE11, MTHFR, MYCN, NF1, NPM1, NTRK2, PIK3CB, PMS2, PPP2R1A, PTEN, RAD51, RAD51D, RB1, RHOA, ROS1, SMO, STK11, TP53, UGT1A1, XRCC1
Column: 10434_2026_20447_MOESM1_ESM.docx-1-AKT1

Genes (47): APC, ARID1A, BAP1, BRAF, BRIP1, CCND2, CCNE2, CDH1, CDK4, CHEK1, CXCR4, CYP3A4, DPYD, EPCAM, ERCC1, FANCA, FANCG, FBXW7, FGFR2, FLT3, FZR1, GNAQ, HNF1A, IDH1, JAK3, KMT2C, MAPK3, MLH1, MSH2, MTOR, MYD88, NFE2L2, NRAS, NTRK3, PDGFRA, PIK3R1, POLD1, PRKACA, PTPN11, RAD51B, RAD52, RET, RIT1, SDHB, SPOP, TSC1, VHL
Column: 10434_2026_20447_MOESM1_ESM.docx-1-AKT2

Genes (42): AR, ARID1A, ATM, ATRX, BAP1, BRCA1, BRCA2, CDK4, CDKN2A, CDKN2B, CHEK2, DNMT3A, EGFR, EZH2, FBXW7, FGFR1, FGFR2, FGFR3, GNA11, GNAS, IDH1, IDH2, JAK3, KIT, KRAS, MLH1, MYC, MYCN, MYD88, NF1, NRAS, PIK3CA, PPP2R2A, PTEN, PTPN11, RB1, RNF43, SMAD4, SMARCA4, TP53, TSC1, VHL
Column: 10434_2026_20447_MOESM1_ESM.docx-3-Gene

Paper: PMC13675306
